Paper: PMC10511504 (part 2 of 2)
Gene lists read by software from the paper's tables and supplementary files (Rummagene). Names were converted to human gene symbols, whatever the organism studied; row order is not kept.

Column: 41467_2023_41418_MOESM4_ESM.xlsx-Supplementary_Data_20-Unnamed_4
Caption: rather than continuous, with extended finger-like projections gripping the diseased segments of intestine (Fig. **1**)  Supplementary Data 1-22
Genes (51): SEMA3E JAM3 TNFRSF1A BMP8B TGFB1 SIRPA FBN1 FN1 CD44 HLA-C COPA TNFRSF10B LRP6 TNFSF10 CSF1R LGALS9 TFRC HLA-DPB1 APP CSF1 HLA-DPA1 TNF ICAM1 CD40 SELL TNFRSF1B PLXNB2 PLA2G2A HLA-DRB1 C5AR1 HLA-F CD46 CXCL2 CD55 CD74 ANXA1 JAG1 EREG THY1 NRP1 CD47 CD99 VEGFA CXCL12 C3 MIF FGF2 EGFR CCL4 IL6 F10

Column: 41467_2023_41418_MOESM4_ESM.xlsx-Supplementary_Data_20-Unnamed_5
Caption: rather than continuous, with extended finger-like projections gripping the diseased segments of intestine (Fig. **1**)  Supplementary Data 1-22
Genes (57): OGN COPA CXCR4 HBEGF ITGAL FAS TGFBR3 LILRB1 SLC1A5 PILRA TNFSF9 ADGRE5 SLC7A1 GRN CD34 INHBA CSF1 JAG1 FLT1 APP TNFRSF10D PLXND1 C3AR1 DPP4 TNFSF13B OSM MRC2 LILRB2 VSIR CD44 PTN TGFB1 PLAUR SPN AREG GAL IL6 TNFRSF1A MIF RPS19 FPR2 NOTCH2 TNFRSF14 EGFR FPR1 DAG1 COLEC12 VEGFA HRH1 TNFSF10 FAM3C SORT1 CD47 NRG1 LRP1 CKLF SIRPA

Column: 41467_2023_41418_MOESM4_ESM.xlsx-Supplementary_Data_21-Unnamed_6
Caption: rather than continuous, with extended finger-like projections gripping the diseased segments of intestine (Fig. **1**)  Supplementary Data 1-22
Genes (1839): MAP3K8 IL6 ITGB4 SRGN GLS PGM2L1 LXN MPP7 CTSZ MAST4 PDLIM1 TMEM50A RPS4X RPS3A GYPC SLC41A3 CCDC102B RPS27L SCN1B PSMD9 RPL22 QKI SPSB1 IFT57 SPCS2 WLS ITM2B CLCN3 IGFBP4 NEBL TRIB1 BEX3 CALM1 A2M FKBP1A CDK2AP1 NFE2L1 TNFRSF4 MRPL34 AQP7 HIPK3 LAMP1 PRDX1 PHLDA1 SHE MAT2A MBNL1 PLXNA2 ITPR1 PALLD PTPRE SNRPN APOLD1 RASAL2 ADRA2C GPATCH2 NDRG1 MGST3 DIPK1B COX6C SEM1 ASPH NAXE PHF20L1 CLU HLA-DRA TBC1D4 NRN1 FEZ1 APOL6 RNASE1 LGALS1 BORCS7 EGR1 SDC4 TIPE3 ANXA4 NUAK1 PML LSR GAS7 RECK SCNN1B AP3S1 ZFTRAF1 VPS36 FLT1 PGLS CDC42BPA CYB5B SEMA3D CTDSPL PARD6G PTPRF PIGX TMEM204 LHX6 TXN FOXN3 MRTFB TMEM70 ASGR1 SPAAR C17orf67 GPR4 MYL12A PPP1R13L PLEKHA4 TMEM273 CUTA RAB11FIP1 RAB27A ANTXR2 SKI MYDGF EHD2 PTAFR MIEN1 RPL11 KIAA1671 UQCRB SRI FOXC2 CYC1 SEC11A G6PC3 RPS27A TSPAN12 CLEC3B RND1 NDUFB11 ARL4A ZNF704 PEAK1 GJC2 CCDC69 TSPAN18 FHL1 MCF2L FAM110D FGL2 COLEC12 ROGDI EIF6 FRMD6 RNF181 BEX4 MAGI1 HBEGF KRT18 HOXD9 CYB5R3 BACE2 HIF1A LMO2 USP53 ATF6 PLPP3 PTPN14 P3H2 CPE CD46 C6orf141 RAB11B FAM50A PTX3 UGP2 KCNN3 NET1 MFAP2 PROX1 SAT2 RPS16 SPNS2 GPR160 ABHD17B NPC2 GNAI2 UTRN TMOD1 STOX2 TNMD ADD1 EDF1 EXOC6 DDIT4 BAG3 CNOT12 EFNA5 RBP1 MYO1B RPL31 MCFD2 SMARCA1 MEOX1 MRPS21 MECOM MAP3K20 NR3C1 ELOVL7 ZNF521 ARPC5L MLLT1 TTF1 BLTP1 EMCN PDE1A ARPC5 ID3 RPL28 C1orf54 RPLP2 LDB2 TNXB ADAMTS5 NHSL1 SH3BP5 SPRY1 ATP2B4 ITPKB GALNT18 EFHD2 METRNL RASD1 BTBD3 PLCG2 IP6K2 PLSCR4 DIPK2B PDGFB EMP2 IFITM1 TCF15 ACTN1 LRATD2 ADGRL4 TAGLN EIF2S3 DKK3 EMILIN1 TCF4 ANKH LIMS2 RRAS FXYD5 HLA-C RAB8B IFT43 MDH2 YES1 GALNT1 BMP2 SYNE2 DYNLL1 ASRGL1 RPS12 DHRS3 MT1M RAB3IL1 ABCD4 CX3CL1 NAP1L1 AP1S2 RPL13A ZC3H12A TRIM2 COPE TGIF1 ZDHHC17 ARHGAP29 PLP2 CAPN2 EFEMP1 CNN3 RPL18A GAS6 REX1BD S1PR1 ITGA2 RPL4 POSTN GARRE1 MATN2 FLT4 RTN3 CDC37 IFITM3 THBD IL32 CHST15 PDLIM3 NIBAN2 RPL23A CLIC4 C5orf24 SLC7A1 MEF2A PTP4A3 CDC42EP4 PRSS23 MYL6 POR ZBTB16 BAALC SPHK1 MMP28 FCGR2A CD9 NACA SYNM OAF CRACR2B AFAP1 SYPL1 NDRG2 PLK2 HINT1 RPS3 CD55 USP31 CAMK2D GPAA1 MAPK7 FMO2 IQGAP1 GFOD1 INTS6 SESTD1 NID1 SETX STAB1 RPL37A DLL4 FEM1C FMC1 F8 CCL14 B4GAT1 TMA7 KLHL24 FBXO34 SMS PSIP1 FOXP1 SNRPF MYOF ZDHHC14 AZIN1 PIGT MRPL14 LRG1 PKN3 CAPZA2 RHBDD2 GPX3 MYRIP LPCAT2 GGT5 CRYBG3 NOSTRIN IVNS1ABP ACBD6 RAMP3 PLVAP NDN DLGAP4 SLC6A6 GUK1 STAB2 TPST2 THSD7A RPL9 NDUFB7 JAG2 WFS1 UQCRH CELSR1 RPL19 MYZAP CSGALNACT1 LMNA ID1 IFIT3 RHOB HYAL2 IFIT1 ACKR1 BAIAP2 BZW2 RGS5 SRGAP1 NPM1 PRXL2A EEIG1 TNFRSF11A S100A6 TMX4 SERPINB6 TMEM98 TIMP3 FOSB CD59 SERPINE2 CLSTN3 CD82 SEC14L1 SNCA EIF3K RALGDS REEP5 BMP2K NINJ1 TUBE1 ADAMTS4 UQCR11 ELN ADD3 DPEP2 CD99 DYRK3 CAV2 CKS1B HSD17B13 ABCG1 ANGPT2 NDUFS8 STK10 SERPINB9 HLA-DMB ARF5 ZNF708 SLC14A1 MEGF6 CHCHD10 SERF2 NDUFC1 ATP5PF ABLIM3 RALGAPA1 TMEM205 RAI14 SARAF ARHGAP18 PREX1 ADRB2 ZFP36 CERS6 NPDC1 PXMP2 AGPAT4 PRKCZ TSPAN15 PALMD PTGFRN C1GALT1C1 AKR1A1 SERPINH1 NFKBIA VCL SRPX ASS1 ANKDD1A FMOD PPA1 MARCKSL1 PRKAG2 LAPTM5 ADGRA2 ARGLU1 EFCC1 TRAPPC1 NRP1 SLC25A6 VAV3 GNG12 RNF144B PRR5L CDC25B MYL6B ATP11C HLA-DOA MAP1LC3A AFAP1L2 NDUFS7 LEPR YBX3 MCAM AP2M1 MANSC1 CAMKK2 SELP FABP5 OSBPL1A ROBO4 EFNB2 RBP5 CALCRL SMAD5 ID2 SCCPDH CAT INSR MLPH MFAP4 NFIX LHFPL2 COX7A2 CFH MXD4 CCND2 ST6GALNAC3 TSC22D1 PTMA MFSD6 EPB41L3 COL4A1 TMEM258 ARL6IP1 RPS19 RPS10 VWF EGR3 SYT11 ALPL FSTL1 PRNP PIK3C2B OR51E1 TBC1D1 RNF125 RPS27 CBX6 MMP16 DYSF RPL36 RASSF9 ATP6AP2 FAU TBC1D9 POM121 ZFP36L1 XPR1 COX6B1 HMGN3 RPL7 NICOL1 KIFC3 TUBB6 RPS18 ATP5MK EEF2 KIAA0040 PAIP1 TNFRSF10D NBEAL1 OPTN YPEL2 ACTN4 HNRNPA1 BCAP31 RPL30 DUSP23 PLCB4 APOD GIPC2 KLF7 CNIH4 CD300LG LAPTM4A BCL3 CLIP1 EEF1A1 INSIG2 RPS23 TUBA1A NXN SESN3 FUNDC2 RHOD HLA-DQB1 NHSL2 OAZ1 SOX18 GADD45B PCDH19 SYT15 CTNND1 TLE1 TALDO1 CXXC5 CDKN1C CTNNAL1 CEBPB DLL1 FBL RNF5 SASH1 KCTD17 KALRN CHSY1 PGRMC2 PDPN GALNT15 GPIHBP1 PTCHD3 GFUS LBR RPL34 IL33 PPIA FDPS SEMA6A SGK3 FLRT2 CD63 PECAM1 IFI6 TIE1 HRH1 GGTA1 MBOAT1 CCL21 LRRFIP1 SCN3A TOMM5 CTSD ANKRD29 NCKAP1 ATP5MC2 PARP14 NNMT CPXM2 JAM2 FAM107B VPS29 MDFIC CTHRC1 MGLL DPYSL3 ADGRF5 LNX1 CXCL2 DAAM1 EPHX1 RPL18 PRDX5 TMEM208 SRP14 SLC25A37 NFKBIZ AGRN CHRDL1 DDX10 EDEM2 MAML2 TUBB TM4SF1 GJA1 AIF1L MPZL2 RPL5 STAP2 SLC24A1 FABP4 APLNR GLRB AQP1 CELF2 MAFK FAT4 DST NR4A1 ORAI2 SSBP3 GRN PRELID1 DYNLT1 DMTN KLHL3 PDCD5 AKAP13 HERC1 ATOH8 SH3BGRL3 TGM2 BHMT2 RPL35A CALU CISD1 ADGRG6 NME4 KPNA2 HMGB1 NHP2 GNAQ MGST1 SLC4A7 SEC11C IGF1 FES AFAP1L1 BMPR2 CLIC5 VCAN ITM2C ATP8A1 DOCK9 LPCAT4 DDRGK1 CCDC3 RWDD1 PIK3R3 VPS28 SELE C8orf33 C2CD4B SPECC1 EGLN3 ACE PLXDC2 CNDP2 GNG5 FTL SPTLC2 NOP10 TMED3 MTUS1 ICAM1 CCT5 EMC7 NMT2 IGSF3 UBTD1 TP53I11 PTPRM ABCB1 MPP1 ITGA9 PKHD1L1 HYCC1 DCTN2 GRAP EHBP1L1 ZFPM2 TLNRD1 HLA-DQA1 PALD1 ARHGEF7 HSPB8 PCDH12 ADAMTS18 CSF3 TACR1 SPATA13 SLC39A14 TRAF7 COMT SLC38A2 SYBU LTBP3 RAPGEF3 GASK1B H1-10 MPDZ TFF3 SLC5A3 HTRA1 ITGB5 LGALS3BP CST3 RPS29 EPB41L4A SULF1 PRAG1 HES4 KDR CCN1 PLEKHA7 MX1 BCAP29 IGF2R RCN2 MRPL37 DDX21 F11R ENOSF1 MRPS7 KLF2 C21orf91 EHD4 RBP7 F2R RNASEH2C OST4 PRDX2 DIXDC1 PMF1 NAV1 RARRES2 TPM3 LTC4S SLC16A7 UCP2 LRRC1 RASGRF2 MAP7D3 LRP6 SKIL MPST CABIN1 DNPH1 PIEZO2 FADS3 H2AJ ADAM10 ADAM15 KCTD12 TRAM2 DHRS4L2 CCDC25 NLRP1 PPARG SFXN3 HSP90AB1 OSTC AAMDC PPDPF GJA5 UQCC2 PHB1 JAG1 PIEZO1 PGM5 AAK1 CD109 ADGRG1 MSRB2 WWTR1 CD74 RPS5 RPL24 NDUFB2 GBE1 MAP1B CSF2RB ZNF706 CDK19 CCDC88A GCSH RPL26L1 GCNT2 RAB13 RPAIN HDIP1 COX4I1 PELI1 DAB2 STOM LOX TSPAN5 PSMB2 RPS9 ITPRID2 RNH1 TMEM59 NUPR1 SMYD2 GUCY1A1 FAM89B AKR1C3 LIPE DOCK5 TIMP2 STK32B LRPAP1 HLA-F ARL2 HIP1R SEMA3G AOPEP HEXIM1 GSTO1 PCBP2 BST2 TMEM14C DOC2B REV3L TCTN3 CNPY2 H1-4 BCAR1 CPM ANGPTL2 FLNB CD38 SLC75A1 MRPS6 RPL6 TANC2 BCAM SHANK3 CD58 SBNO2 TCF7L2 COX7A1 ORAI1 ECSCR MAN1A1 AGTRAP SPARC LAP3 TPBG ETS2 KITLG ADGRL2 FN1 CALM2 IGFBP5 FGD4 NR2F6 TESC UGCG CD81 TACC1 INO80C HS3ST1 C7 SULF2 MYEF2 SNAI1 MYCT1 EPHB4 IFI27 IFNGR1 SLPI PTS INSIG1 SAMHD1 FLNC STOML2 FHL2 TAGLN2 EDNRB MSRB3 CACHD1 NDUFB3 MICOS13 PDLIM5 PLPP1 C17orf58 VPS35L PTPN3 FTH1 ITGB1BP1 DENND3 REEP1 CREB5 WDFY3 SRGAP2B SNRPC SPRY4 C1QBP SLCO2A1 SMAD1 ERC1 ERCC1 PMEPA1 SLC25A25 BMERB1 FRMD3 AKR1C1 SCAMP1 GLG1 JCAD LYVE1 MEX3C RORA MED24 NES FCHSD2 TRIOBP MEF2C SOD2 ART4 SMTN NAMPT FAM229B MTLN MCC SORT1 SNTB2 DGKD FAM174B RAB11A FILIP1L LTBP4 SNX18 ELK3 OSBP LAMA4 RNF152 CALD1 PEPD FBLIM1 PLBD1 PLAC9 MSX1 MALL TMPO ZBTB38 FAM241A TMOD2 PMVK UACA FERMT2 BNIP3L HECW2 NDUFA1 CTSH VSIR COX7C ATP5IF1 CYTH3 LYRM1 MICAL2 INHBB PHPT1 PLCB1 IGFBP3 IL1R1 PDCD4 KRT8 EGFL7 MED10 GCH1 DEPP1 TMEM47 TAOK1 PTPRB IFI16 MIF AKAP12 SMAD6 HEY1 ARL4C POLR2F LY6E PFDN5 LIMS1 EIF3E CYTH1 OLFML2A KANK3 ADI1 BCL7C SOS1 VKORC1L1 HOXD8 SUN2 TCEAL4 GAPDH PACSIN2 PRELP KBTBD11 FBLN5 CFAP36 KLF6 PRKACA SMIM10L1 MET DLC1 CCDC85B SEMA3A SLC43A3 PRKX TSPAN7 PLAAT3 CYYR1 PDE4B SPTBN1 CGNL1 LRRC8A RPS8 ARHGAP5 STMN1 ABI3BP PNP RPL7A RPS15 RPL8 CYB561 SDCBP ALDH1A2 RPS13 GLIS3 TSPAN2 KIAA1217 KLF9 NPTN NDUFB10 SRSF5 PHLDA3 PRR5 MAP4 RELN NRP2 LPIN2 TDRP THBS1 BLCAP RPS25 HSD17B12 TGFBR3 CAPZB NTS TEX264 GNG11 TYMP MMRN2 NDUFA13 GPR146 TLL1 CYRIA ALDH1A1 MAP4K2 LPL HSPB1 ALDH3A2 RPLP0 SYNE1 CDK6 ATP5ME TUSC3 NFATC2 ARRDC3 CPNE3 MACROH2A1 FAM13C TM6SF1 RSL1D1 SPTAN1 MEDAG VAMP5 STON2 MDH1 GIMAP4 HMOX2 FLNA IL7 ARHGEF10 MYO6 GNAI1 GPX1 CMIP MYG1 ACTA2 CAV1 SAMD4A PCMTD1 ATP5F1D ATP1A1 CNKSR3 MGAT1 C1orf198 NDUFB1 HSPD1 IFRD1 MGST2 MCUB UNC5B SAMM50 MYC NUTF2 GNB4 SVIL RPL13 CDC42EP5 APP RPL37 CSTB ESD PARK7 NEXN ERP29 GSTM3 LHFPL6 DLG1 LY96 LTA4H CABP1 GTF3A PPP1R14A RPLP1 SMIM19 SRSF3 COX5A SPARCL1 CA4 PERP COXFA4 VEGFC ODC1 ST13 ARMH4 RAB31 CRTAC1 ROBO3 USP36 ENDOD1 RPL23 CCDC80 ELAPOR2 SELENOP CEMIP2 LCN6 TPO AHNAK COPS9 ERICH1 CTSC NECTIN3 ADM ZNF428 GATA2 LRRC32 RBMS3 MEOX2 CCN2 CLDN5 SIRPA TECR TIMM13 ABL2 TMEM51 NEURL1B SORBS1 GABARAPL1 IGFBP7 ENTPD1 IPO9 RPL35 REXO2 SMAGP UBB MZT2A FBLN2 ADGRG3 HLA-DPB1 DEGS1 GNAZ SIPA1L2 SCN4A LSM6 PCNX4 RPL29 PGAP4 PALM2AKAP2 FSCN1 TNFRSF10B DSTN LIMCH1 CD151 C11orf96 HHEX SUMO2 ENO1 PPP1R2 ZNF358 PTMS S100A11 FKBP11 RHEB HEBP1 RPL12 PHLDB2 XAF1 SCRN1 CDKN2C THEM6 LPP ITSN1 NT5C3B OLFM1 ATP5MJ SIRT2 DAD1 IGF1R CMTM7 ITPR2 FBN1 ADIRF ETHE1 CDC50A TP53I3 TPM1 PPP1CB PPP1R14B GMFG FAM171A1 ADAMTS9 CBY1 RFLNB ITGA1 IARS2 NR2F2 EBPL ANP32B PLEC BMX DDIT3 EPHA4 DRAP1 CCND1 NOP53 MCTP1 LRRN4CL DPP4 GPX4 PROCR ZNF160 FAM167B GPM6A GLUL SPRED2 UQCR10 MEIS2 SELENOT SEC22C CTNNBIP1 OSGEP PCBD1 COL15A1 FZD4 RHOJ SH3GL1 EIF4EBP2 SYNPO PAPSS2 RDH14 GADD45GIP1 CDYL TNFRSF1A RPS17 HLA-DPA1 TSPAN14 FAM3C TMEM120A RPS24 PLLP FNBP1 NANS LPAR6 CORO1C HLA-DRB1 LYST TINAGL1 NTAN1 RPL10 NUDT4 HLA-DMA EEF1B2 SH3GLB1 ARL6IP5 ANXA5 COMMD6 PCCA NFAT5 B3GNT7 GNAS NCOA7 TFPI PDGFC KLF4 ITGAV SCAF11 PRKAA2 RPS14 AKAP11 TGFB1 UPP1 TNFAIP3 ECRG4 ITPR3 FUT8 VGLL4 VDAC2 PCNX1 FOSL2 RHOC SGCE SUMF2 MAP2 CD93 MAF MINDY2 RPS6KA5 NHERF2 C2CD2 GMFB SLC41A1 BTG1 EDN1 TRAPPC6A NDUFA3 RUNX1T1 AKR1C2 LDLR PPP1R3B NDRG4 COTL1 PXDC1 KLF8 ARHGEF15 WWC2 RAPGEF2 RPS21 MMP2 TSHZ2 LIMA1 ARID5A LAYN BIRC3 SELENOM LIMD2 RPS2 COL8A1 VASP RPL14 CLEC14A B3GNT5 CRIM1 TPI1 OCIAD2 CEP85L MAOA NUCB1 PRDM16 MYH10 NTPCR PLIN5 CPD ATP8B1 RAB6B STXBP6 TRAK1 ATP1B3 CXCL12 TCIM TIMM8B ATP13A3 TMTC1 SLC38A1 HMCN1 RPL39 KCTD15 CCDC141 ENPP4 APLP2 RPS28 IMPDH1 NIBAN1 CARD16 RACK1 APH1B CD320 FAM13A HMGN1 YBX1 GUSB SOX4 RHOU PODXL SSNA1 SERINC5 TIMP1 DOCK11 MID1 VDAC3 SLC2A3 TXNIP TSPO TOMM7 ATP5F1E CD47 PABPC1 MTX1 HAPLN3 AKR7A2 STX12 MT1E PBX1 TPT1 COBLL1 SOX13 SRGAP3 CRHBP TSPAN4 HIC1 RAB3C ADAMTS1 GNPTG ELOC ICAM2 RPS11 SH3BGRL2 CRIP2 GPRC5B SLC29A1 MRPS34 AIG1 FAM107A SSR4 TSPAN13 TMEM123 RADIL RPL36A KLHL4 PXDN FOXC1 PEBP1 UHRF2 RPL3 S100A13 SERPINB1 TPD52L2 ACKR2 BTF3 EMP3 FXYD6 RTN4 PALM PICALM SERBP1 MAP2K3 NT5E PDGFD PFN1 HIPK2 PTGIS COL4A2 FAM171B TC2N CARHSP1 CEBPD PGAM1 PMP22 DHODH PNPLA2 YWHAH SNRPE CDC42EP3 EPS8 LRRC8C EPB41L2 HIGD2A SOCS3 RINL LAMB2 PLAT EPAS1 SORBS2 SDC3 SERPINI1 VIM FNIP2 RAMP2 DGKH EIF5A PLS3 SORBS3 ACKR3 PGRMC1 SYT1 NBDY C1orf21 ZNF467 ENPP2 SNX2 IER2 PLCE1 DDR2 STC1 ITGA5 TGFB2 PIM3 KRTCAP2 ATP5F1A ANXA6 CDH13 XPA ACACB NR2F1 LGALS3 KDELR1 NOS3 TLR4 GOPC TMSB10 RPS15A QSOX1 TIMP4 FRMD4B MYL9 IFI44L ANXA3 SGK1 ESAM TTN RPSA PARVA CAVIN2 GRHPR MZT2B S100A10 CRIP1 ECE1 COL6A2 MAP4K3 NBL1 ANXA2 IPO11 GLCE ZBED11 GJA4 PDE2A ATRAID ZNF385D ISG15 GLIPR2 MARCKS SNCG STING1 ARL15 POLE4 LDHA EMP1 CCL2 KLHL5 ATP5MF LITAF UBE2M SLC27A3 SLC22A23 TMBIM4 RAB11FIP5 RNF141 ACAT1 KCNJ2 CHST12 RPL10A SQOR DAPK1 MLEC VEGFB ISOC1 ZFHX3 NPEPPS CYP1B1 TBX3 COX8A TRIP6 DENND11 TRAK2 TLE5 NTN4 PDGFA STX7 SOX17 PTPRG RPS6 LYN ARID5B DSG2 PTTG1IP TMEM150C SAT1 JUN TPST1 ETS1 PPP1R9A ST8SIA4 ATP6V0E1 CMTM3 DBI RPL17 AMD1 MAGED1 GLT8D2 LIFR TRMT9B IL6ST CD36 TBCD FCGRT ELOB RPL38 ITPKC PDLIM4 SELENOW NARF VCAM1 ECHS1 XBP1 BTG2 EIF4B PRKAR1B MRPL33 PTK2B FURIN TMBIM1 KDM7A RPS20 IFI35 G3BP1 PLAU STK17B REEP3 RASGRP3 SNCAIP NHSL3 FGF2 SCN3B SH3D19 RGCC POLR2L RGS16 ALDH2 CDC42EP1 RAP1GDS1 BCL6B CTSL MRPL40 GSN SEPTIN7 ATP9A RGS3 PDIA5 FGD5 RPL21 ZDHHC20 MGP TGOLN2 RASA4 CDH5 IL3RA CARD8 NDUFAF3 EEPD1 SH3BP4 PBX2 PARM1 ITSN2 CITED4 NOTCH4 KIF2A HOMER3 TMEM54 BTNL9 PPP2R5A PRCP CSRP2 MAF1 TM4SF18 RPL15 WSB1 CFI PDZD2 TBX1 AK4 JUP MMRN1 SYNJ2 HEG1 SLC3A2 PKM CASK PDK4 PPFIBP1 SHC1 ENTREP1 TSPAN11 CPVL TPD52L1 ZFP36L2 CTSS CYBRD1 EVA1C CEACAM1 PCSK5 SLCO2B1 PLIN2 TTC28 HSPA2 MYO10 AGPAT1 CYSLTR1 TMEM88 MIDN SLC8A1 SLC25A29 ENAH IER3 KHDRBS3 MRC1 DUSP1 SCARA3 RPL41 NDUFA11 EFNB1 CBX5 APEX1 INMT NFATC1 LAMB1 CYBA SHC2 OGFRL1 TUBB2A RBIS DAP TFPI2 DTX1 SLC12A2 HES1 BCR CTTNBP2NL PKP4 TMED9 COX6A1 RPL32 CHMP1B EFCAB14 TEK CCN3 RPL26 CD200 CFAP20 DSP GABARAPL2

Column: 41467_2023_41418_MOESM4_ESM.xlsx-Supplementary_Data_22-Unnamed_6
Caption: rather than continuous, with extended finger-like projections gripping the diseased segments of intestine (Fig. **1**)  Supplementary Data 1-22
Genes (1337): CFL2 RPL21 MXRA7 NET1 THBS1 HOPX FAU JUNB RGS2 AK1 FBXO11 TMSB10 RNPEP KBTBD2 MZT2B PTPRA THY1 NFIX ADGRB3 DBI BST2 INPP4B TESC VMP1 ARID5A CD59 TMBIM6 RPS25 AIF1L TRAF4 SIVA1 CSDE1 ELAPOR2 GMFG CABP1 ADAMTS12 CIRBP FBXL13 EIF2AK4 RSRP1 SELENBP1 TCF15 GPX3 TINAGL1 PDLIM5 LRP1 OAT DAB2 CAMK2N1 COX5B PICALM CD248 KCNMA1 HEG1 TSC22D1 CPED1 PTP4A2 ADH1B NCKAP5 TPM2 KLHL23 TLE4 ACVRL1 PKM HSPE1 TGM2 GAMT NEURL1B NDUFC1 SELENOM FYN MFAP4 SERPINB1 BRD7 KANK2 PPP1R14A MYLK AVPI1 CCL21 SGCA CSNK1E FCGRT ABCA1 NFIC ISYNA1 ADAMTS5 CPQ EDIL3 CD81 RPL22 TNFRSF21 PAK2 LMCD1 SLC43A3 EIF4A2 RND3 RNF213 CSRNP1 NEXN ZNF697 ITPRIPL2 CRISPLD2 ATP5F1C GGTA1 ATXN1 PTH1R PFDN5 HSPB6 GRINA ZFP36 ITM2C SCARB2 TBX2 TBCB HSP90AA1 PRRC2B C12orf75 RPL14 FABP4 LFNG CD36 HNRNPC PLSCR4 DAAM2 ANKLE2 RALGPS2 ELL2 SYNGR1 VSTM4 AKAP13 LAMC1 FRK ALDH2 ID3 ELN NIBAN2 TLE5 SCN3A ATF3 SCRG1 FBXO32 RPS21 NOTCH3 FADS3 COX17 MCAM PARP14 PDE3A EIF4A3 KIAA0040 PTK2 GPRC5C ECEL1 TBC1D16 PDAP1 ADISSP ACTN4 SPECC1 KLF11 TMEM51 EDNRB EHD2 BCL3 GSN POSTN TPM4 CAPN2 DDIT4 MAML2 HSPA1B CHN1 S100A6 LAP3 NBEA LRRC10B BATF3 ARHGEF7 NDUFB2 LITAF PROS1 MDK P3H2 HAS2 DENND2A REM1 CYCS LBR SIK2 FHOD1 COL6A3 TSPAN15 LHFPL6 ATP1A2 HACD1 MYO6 LMOD1 LAPTM4A STEAP4 DPYD PTN GPR20 DDX5 PELO FZD4 CAV2 GTF2I CHMP4B SLC8A1 HECTD1 ICAM2 SVIL RPL34 ATG13 DCBLD1 SELENOF CHODL TRAK1 ADCY3 GJC1 CMIP FMOD GPR4 MT2A TIPARP APOL6 OAZ2 PDLIM3 SLC67A1 EPB41L2 PIP5K1B SMIM3 GJA4 ZNF638 MYL12A SNED1 ACTC1 CCNH HES1 ARHGAP17 PPDPF CAPZB ADAMTSL3 CYC1 IGF2R SGK1 NRGN RGMA CAVIN3 RGS10 PDE1C LRP10 OGN TUBB2A GNG11 C2CD2 MYH11 CTTNBP2NL TTN TUSC3 ANO1 PMP22 FBLN1 TAGLN TSC22D3 SGMS2 EZR AKAP12 GATAD2A KCNJ8 FSTL1 THBS4 SUN2 SEC61A1 APOC1 MPZL1 CDC42BPA ATP5F1B NR2F1 CDK12 VMA22 SIGIRR HAND2 TBC1D9 FOSL2 SPRED2 CCNI NMNAT2 CLIP1 LIN7A PEAK1 SPARC DYNLT3 ENTPD3 ANGPTL4 XAF1 PLP2 CPM ANKRD29 TCIM ADIRF FABP5 CDV3 SH3KBP1 PCOLCE DUSP5 CCDC102B LMAN1 FGF7 WDFY2 COTL1 UACA RAPGEF5 HP1BP3 RPS3A SLX9 ARPC2 B3GALNT2 SNCG IFI6 MPRIP PFN1 SAMHD1 ASCC3 TSPAN2 CCR10 EMP1 ANP32B RBP7 EML4 PLEKHH2 SMARCB1 IRAG1 PHC2 TCF4 USP34 NRIP2 DPY19L2 PKIG RPL28 FRMD3 ARHGAP10 ITM2B WASF2 ATOH8 THOC2 ADAM17 BTG1 EVA1B LDOC1 ICMT PNRC1 PMEPA1 TNC DLC1 MARCKS MFGE8 FKBP9 GNB1 KIAA1217 ASAP1 SERPINE1 TRIR MRPS6 SEPTIN11 ELOC TRIB2 VPS29 CX3CL1 GNG2 ZMYM4 RETREG1 TAGLN2 PTPN1 DAAM1 FILIP1 NRARP DUSP26 CAB39L NTF3 LDHA TMEM176A CDH6 SBNO2 EBF2 SOS2 EPB41L1 MRGPRF FKBP5 NABP1 LMO3 CREM SETX TRIM22 FAM107B PML ATN1 GBP4 SF1 ZNF331 CITED2 IRF1 RPL36AL GLA CDKN1A PTMS SH3D19 NR1H3 RAPH1 H2AX OLFM2 OPA3 LASP1 AKAP1 ADI1 SLC25A4 BCAS3 USF3 CLMN KITLG ATP2B4 RPL4 FLNA IFNAR1 ID4 ACTG2 ATP1B3 RPS14 MYH9 COX7A2 CNN3 SPRY2 COL4A1 SNRK TP53INP2 ARL6IP4 FGF10 IER3 LSM2 APBB2 GRIP2 ANKRD11 UAP1 ASXL1 RASL12 USP2 KCTD12 CRIP1 PPP1R1A SLCO3A1 CBLB MAPRE2 KCNMB1 COX4I2 PLS3 MYO15B ANKRD36 MGST3 TRIM56 PHLDA3 MYOZ1 HSDL2 ANO6 RPS4Y1 ACTG1 IFITM3 ICAM1 YME1L1 ANGPTL1 SMC6 FOSL1 PDZD2 BCL2 DYNC1LI2 PLOD1 SLC40A1 TGFBR3 DDIT4L CD63 SRSF5 TOB1 EFHD1 GYPC SOX4 CLSTN2 COLEC11 RPL10A SRPX EIF4G2 MPP7 MBNL1 PTBP3 COXFA4L2 PDGFA GNAS MAPK10 LGALSL DSE MYO1B MSRB3 ATP13A3 NTRK2 ANGPTL2 LINGO1 FFAR2 FAM241A GGT5 PIK3R1 SEPTIN2 CARHSP1 ELK4 CA4 NTRK3 H2AZ1 FIS1 BZW1 SELENOP RFTN1 DCN PPP1R12B NCK2 LAMP1 ATP1B2 ECM2 ITIH5 THBD PSMC5 TMEM70 ADCY6 CYFIP2 RAP1A VIM CHD9 APOL1 RGS5 CAPRIN1 PLN RGS16 PPARG ID2 BEX3 GPR176 BCAM UBA52 FERMT2 DPYSL2 RHOBTB3 SEMA5A TIMP1 NIBAN1 SMYD4 HIGD1B RPL5 PLBD1 ARHGAP1 ZNF217 WDR43 SGIP1 ZFAND1 NRP2 ITGA8 NDUFB7 SRRM2 GEM BMERB1 RSL24D1 ADARB1 LAPTM4B IFNGR1 SON CRYBG3 MEST PLEKHA2 HEXIM1 VGLL4 GPM6B CCN3 LAMB2 YBX1 COX8A SERPINF1 CAV1 CDH11 JAK1 F10 KHDRBS3 RPLP0 PRNP ZNFX1 TTLL7 FHL1 IFI27 FXYD5 IL1R1 B3GNT2 TCF21 RBPMS2 SERTAD1 MGST1 TMEM176B FOXC1 TUBA1C CDC42EP5 CLEC2B RBPMS FGD4 NFIL3 ZNF22 RHOD ARHGAP15 CFLAR ZFHX3 LPL SSR4 ZNF385A COX7B DDAH2 BOC DACT3 ECM1 ISG15 RAB20 NAMPT BMP2 TPI1 SERPING1 MGLL ATP6V1F CCNL2 MAFF RUFY3 EGFLAM MXRA8 ARHGAP29 SBSPON MGST2 KAZN COL5A2 LRRC8C SPRY1 LGALS3BP RHOB PDGFB MAP4K4 CES1 CBLN1 NLGN4X MYOF FHL2 BGN SYNE2 HOMER1 TMEM181 GUCY1A2 DNAJC27 ABI2 ITGA5 KLF4 TMEM256 PLAC9 ARHGAP21 CHMP4A MT1X CAVIN2 MAP3K20 EPAS1 ITGA7 SYNM SMAD9 CAP2 RPS13 ZNF503 RPL15 B4GALT1 DDX17 RELL1 ARHGAP6 S100A4 ZBTB7A PHLDA2 GLIS3 SEPTIN9 SH3BGRL LZTS1 H1-0 COL4A2 PIM1 STK17B HSP90B1 KLF9 ANKRD44 CTNNB1 LCOR TYMP PLK3 ADA EIF3L MEDAG ARPC5 NNMT ARL2 PHGDH LPP AGAP1 IFIT3 GPRC5B MT1A ZFAND5 NCOA7 ANXA2 PAG1 TRMT10C PTPN12 NPM1 MYO10 KNOP1 TANC1 DEPP1 LDB3 PHLDA1 MYH10 RPL24 LTBP4 HGF RPL23A TMSB4X PARD3 VIPR1 CNN1 BAZ2B FN1 GPC6 CLEC3B CRIP2 PRELP LBH VEGFA RPL39 SOD3 MAT2A NCOA1 KMT2E PPP1CB ILK ACKR3 DMPK PTPN13 RPS27 DIAPH2 AEBP1 FMO1 RBMS3 SH2D3C COL18A1 BACH1 EIF1B NDRG2 GADD45B PLEKHH3 SCAF11 PTGIR LEPROT C1S KLF13 SASH1 UBB TNN FEZ2 HES4 CD302 SH2B3 ACTN1 H4C3 GOLGA8A MAP2K2 NRIP1 QKI COX7C CYBA COL12A1 OSBPL1A SERPINI1 ITGB1 TRPC6 TNFRSF1A ETS2 ACADVL ANKRD10 TMEM74B NFATC4 MAN1A1 CYRIA TMEM273 KLF6 IGFBP7 ADCYAP1R1 CXCL2 SSR3 HEY2 CLU NID1 UBE2S RHOJ MYOCD TWIST1 CD14 TPPP3 MEOX2 RAB8B IFI16 NRP1 SMARCD3 S100A10 EGR1 RERGL ASAP2 RNF7 PRKAR2B ID1 PROCR HSP90AB1 TXNIP UGCG ADAMTS2 EIF1 PGF CRYAB LONRF1 EPHA2 IL32 NPY1R SLC38A2 CH25H EIF3E RCN1 FAM162B IGFBP5 ANXA4 GADD45G KDM5B CFD HADH GTF2B TNFAIP2 PLK2 GLUL ANKRD37 EPHA3 DNAJA1 NUPR1 EIF3F OGFRL1 RAC1 EDNRA SLFN5 CCN1 ITSN1 MAP3K7CL MAMDC2 AGTR1 PLIN2 CD151 AOPEP IGFBP6 C7 SPTBN1 MEIS2 ANAPC16 CALM2 CYTH3 SMARCA1 DKK3 ALKAL2 PALLD NUDC LOXL2 HSPB8 RPS27A OAF DDX39B TBCA RBP5 MX2 CASP4 KCNAB1 PRRX1 CSRP1 CMTM3 PLXND1 MYADM PCNX4 NR1D2 ADGRF5 IFITM2 CPE TSPAN4 B2M SRGN PRUNE2 TJP2 CXXC5 PTMA GAS6 NACA BTF3 F3 RARRES2 UBE2D1 ODF2L DYNLT1 RASD1 PFN2 ADGRL2 TSPAN14 PTGER2 GADD45A AHR RPS10 MTURN FBXW5 RPS26 COBLL1 ADRA2A GAPDH BRK1 INKA2 HLA-A OR51E1 OLFML2A HLA-B BST1 BAZ1A LY6E A2M MRPL18 CHLSN PDGFRB PCBD1 PLPP1 TMEM106C GOLM1 YBX3 METTL5 CST3 ATP5MC3 SPEG RBMS1 ARL6IP1 PTGER3 RPS23 HSPB7 KLF2 GPRIN3 FBLIM1 DENND5A HLA-C RPLP2 PRMT9 PDZRN4 ARID5B NHERF2 CCNT2 HIC1 ACTA2 LDAF1 CTDSPL S100A11 NID2 CTSD IER2 DNAJB1 RCAN2 TMX3 CHMP1B CDK14 EEF1A1 EP300 CALM3 GUCY1B1 PTPRG SH3RF1 TMTC1 MORF4L1 CALM1 GFRA1 DPP7 ISCU SLC38A11 WDR45B NES RELB RRAD LGI4 ADAMTS8 COL6A1 PAXBP1 TMED5 ABCA8 UFC1 MRTFB EPS8 VGLL3 RPS6 PELI1 ARPC1A LAMB1 LRRC17 GULP1 HNRNPK TSHZ2 UBA2 NT5DC2 HSPA8 TIMP3 GBP1 MT1E TSR2 TUBA1A CNR1 NBL1 CHCHD10 USP22 DPYSL3 BRD1 UBE2E2 PAWR TEAD1 LRRC8B ZFTA ADAMTS4 PTGER1 ARHGDIB IL6ST HSPA12A NFKB1 RASSF3 PTGDR PXDN AMOTL2 FHL5 FRMD4A GLRX ACSS3 CCL19 SELENOK RPL26 CDK13 DSTN EXT1 ELK3 NCOR2 FNDC3B TMT1A BAZ1B MYC FAM110B SYPL1 GNAI1 ENG PGAM2 SMOC2 FRY CCDC3 AAK1 NDUFA1 PDK3 ZEB2 NR4A2 ECE1 ENPEP TRMT112 IER5 DGKH RASGEF1B SNX7 YWHAH GRK5 LTBP1 KLF16 FOS FRZB TUBA4A ASAH1 SLC25A5 STARD7 SH3GLB1 CKS2 SBDS COL1A2 ASPH COCH SETD5 PDE4B MSC SPRED1 IFITM1 EIF4G3 KANK1 COPRS EPN2 INTS6 SEPHS2 GFPT1 CD9 RPLP1 PARVA ACTB ZNF141 NR3C1 APOE SREBF1 STAT2 MYL9 RPL7 SEPTIN7 ABCC9 PCDH9 SSTR2 ECRG4 ESD UQCRB RHOA GABARAPL1 TNXB JAG1 CNGA1 REV3L PPP2R5A DEGS1 ARRDC3 GJA5 NOL3 ARHGAP42 ETS1 ENPP1 KDM2A FAM13C UBXN4 SMTN COL3A1 CHRDL1 CCND1 RAMP1 PHLDB1 CAP1 TLE2 ADAM10 SLC38A1 CACNA1A IGFBP3 VCL GNAI2 SEPTIN4 ARRB1 NOTCH1 UBR5 PRXL2A ZBTB7C SH3BP5 ZNF207 SIPA1L2 IGFBP4 PRDX4 WDR1 ELF2 EIF3H COL6A2 SHPRH C1R GPRC5A TOMM7 ALYREF CD44 TIMP4 TFPI GUCY1A1 MAFB BCHE HSPB1 IFRD1 DOCK6 FILIP1L COMMD6 UPP1 SYTL2 GLDN NR2F2 ACYP1 PPP1R12A CCN2 PTEN RAB14 TNFAIP3 LPCAT3 CREB5 PHACTR2 RPL31 CKB ISOC2 IL6 COXFA4 RBM24 CCND2 SLFN11 GUK1 PEAR1 NUDT4 ATP5F1E EEF1B2 RUNX1 RPS4X CCDC107 PRTFDC1 DOCK8 PPP1R12C TPBG LAMA3 MPHOSPH10 SUCNR1 BBLN RCSD1 CFH GALNT1 HERC1 CASQ2 PODN LAMA4 PCED1A ATP1A1 RPL37A MEF2C SLC2A3 PPP1R15A GFOD1 FXYD6 COL5A3 FOSB CTSC ZBTB16 RAB11FIP1 MBD2 QPRT RPS6KA3 PLPP3 NAV1 KCNE4 CYGB CSRP2 EPHX1 MYL12B PDK4 SPAG9 KCNA5 MAPK6 CAMK2G ERAP1 SPRY4 FABP3 SORBS1 SPATS2L ADAMTS1 SLMAP HSPA1A POLR2E ADAP2 VASP NR4A1 SLC26A7 MAP1LC3A PIM3 PDE8A RCN3 CCDC71L DNAJB9 HSPD1 FTL GCC2 CLEC11A MYL6 MT1M WNT6 ZFYVE21 SUSD5 SP100 JUND ALDH1B1 SPARCL1 ITIH3 SLC12A2 DES HNMT RRAS NME4 BTNL9 RPS3 MYLIP SSBP2 KRT18 IGFBP2 AMIGO2 TM9SF3 CHMP3 SLIT3 CXCL12 BTG2 DYNLRB1 HAPLN3 AOC3 OSBPL10 PPIB PTP4A3 CYSTM1 PDLIM7 SELENOW PRP4K ITGA1 SCN4B MTHFD2 LIMA1 CD40 DDX3X FJX1 CRTC3 NTN4 TRA2B ORAI2 COL25A1 TNFRSF1B PLTP TCF7L1 KIRREL1 TM4SF1 TGFBR2 TMEM47 MOB2 SORBS2 CERS6 HCFC1R1
